Paper: PMC9066108
Source: Rummagene, which extracts columns of genes from supplementary tables. Genes are given as human symbols even where the study used another organism, and not in the table's order.

Column: ijbsv18p2949.nxml--Antibody_name
Genes (7): BAX, BCL2, CDK4, GSDME, IFI27, MMP1, UCP1
